Paper: PMC8426508
Gene lists read by software from the paper's tables and supplementary files (Rummagene). Names were converted to human gene symbols, whatever the organism studied; row order is not kept.

Column: DataSheet_1.docx-0-CCL5
Caption: summarized genes related to immunotherapy. The list of 63 immune genes is provided in **Supplementary Table 1**  Human switch/sucrose nonfermentable (SWI/SNF) complex gene mutations rarely occurred simultaneously with KRAS and EGFR mutations  Click here for additional data file
Genes (47): ADORA2A BTLA CCL14 CCL17 CCL19 CCL23 CCL24 CCL26 CCL7 CCR1 CCR2 CD244 CD48 CD80 CD96 CXCL10 CXCL13 CXCL16 CXCL17 CXCL3 CXCL8 CXCR1 CXCR2 CXCR3 CXCR6 ENTPD1 HAVCR2 ICOSLG IL10 KLRK1 LAG3 LGALS9 MICB NT5E PVR TMIGD2 TNFRSF14 TNFRSF17 TNFRSF9 TNFSF14 TNFSF15 TNFSF18 TNFSF4 TNFSF9 ULBP1 VTCN1 XCR1

Column: fimmu-12-670040.nxml--Characteristic
Caption: was more frequently found in patients with squamous carcinoma, which were all statistically significant (**Table 2**)  Correlation analysis of SMARCA4,ARID1A,ARID1B,ARID2,SMARCB1,SMARCD1 gene mutations with gender, pathological status, age, smoking status, whether distal metastasisManSMARCA4MutationPARID1AARID2ARID1BSMARCB1pSMARCD1
Genes (7): ARID1A ARID1B ARID2 OCA2 SMARCA4 SMARCB1 SMARCD1
